Paper: PMC12105582
Source: Rummagene, which extracts columns of genes from supplementary tables. Genes are given as human symbols even where the study used another organism, and not in the table's order.

Column: JCMM-29-e70599-s001.docx-0-Gene
Genes (9): GAPDH GFAP MAP2 MBP MMP2 MMP9 POU5F1 SFRP1 SOX2
